Paper: PMC11444987
Source: Rummagene, which extracts columns of genes from supplementary tables. Genes are given as human symbols even where the study used another organism, and not in the table's order.

Column: bmb-57-9-400.nxml-Table_2-Matricellular_proteins
Genes (11): SPARCL1, TNC, THBS1, CCN2, CCN3, COMP, TNXB, SPARC, CCN4, SPP1, CCN1
